Paper: PMC5628120
Gene lists read by software from the paper's tables and supplementary files (Rummagene). Names were converted to human gene symbols, whatever the organism studied; row order is not kept.

Column: NIHMS881987-supplement-1.docx-15-gene
Caption: our power to detect significant associations, we combined data from multiple sequencing studies (see **Supplementary Methods and Tables S1-S2**)
Genes (58): ARID2, ASXL1, ATM, BAZ2A, BCOR, BIRC3, BRAF, BRCC3, CHD2, CHEK2, CNOT3, COL4A4, CYP8B1, DDX3X, DNAH7, DYRK1A, EGR2, ELF4, ETV1, EWSR1, FAM50A, FBXW7, FUBP1, GLI2, GNB1, GPS2, H1-4, IGLL5, IKBKB, IKZF3, INO80, IRF4, KIAA1549L, KIAA1755, KLHL6, KRAS, MAP2K1, MED12, MGA, MYD88, NOTCH1, NRAS, NXF1, POT1, PTPN11, RACK1, RPS15, SAMHD1, SETD2, SF3B1, SPEN, TFCP2, TP53, TRAF2, XPO1, ZC3H18, ZMYM3, ZNF296
